Paper: PMC11645149 (part 1 of 4)
Gene lists read by software from the paper's tables and supplementary files (Rummagene). Names were converted to human gene symbols, whatever the organism studied; row order is not kept.

Column: jci-134-170953-s118.xlsx-13_CMed-induced_genes-Figure_1C_Genes_in_the_venn_diagram
Genes (12): ADCY5, ALDH3B2, ASS1, BHLHE40, CDC20, COXFA4L3, KYNU, S100A7, S100A7A, S100A8, S100A9, TIMP3

Column: jci-134-170953-s118.xlsx-1471_MCF7_Vs_HS5_up_DEG_in_HS5-Figure_1C_Genes_in_the_venn_diagram
Genes (1337): ABCA1, ABCA6, ABCC9, ABI3BP, ABL2, ABLIM3, ACAT1, ACAT2, ACKR3, ACKR4, ACSL1, ACSL4, ACSS2, ACTN2, ACVR1, ACVR1C, ADA, ADAM12, ADAM23, ADAM9, ADAMTS1, ADAMTS12, ADAMTS2, ADAMTS4, ADAMTS5, ADAMTS6, ADAMTSL5, ADD3, ADGRL2, ADGRL4, ADM, ADORA2A, ADORA2B, ADTRP, AFAP1, AFAP1L1, AFF3, AGPAT4, AGPS, AHNAK2, AHRR, AIDA, AIM2, AK4, AK5, AKAP12, AKAP19, AKR1B1, AKT3, ALDH1A3, ALDH1L2, AMPD3, AMPH, ANGPT1, ANGPTL2, ANK2, ANKRD28, ANKRD29, ANKRD30B, ANKRD33B, ANPEP, ANTXR1, ANTXR2, ANXA1, ANXA5, ANXA6, APBA2, APBB1, APCDD1L, APLN, APOBEC3A, APOBEC3C, APOBEC3F, APOL1, APOL2, APOL6, APP, ARAP3, ARFGAP3, ARHGAP18, ARHGAP20, ARHGAP22, ARHGAP23, ARHGAP6, ARHGEF2, ARHGEF6, ARL10, ARL14EPL, ARL2BP, ARL4C, ARL4D, ARSJ, ARSK, ASAP1, ASB1, ASNS, ASS1, ATF3, ATF4, ATP10A, ATP13A3, ATP2B1, ATP8B2, AVPI1, AXL, B2M, B3GNT5, B4GALT6, BACH1, BACH2, BAG2, BATF3, BCAT1, BCL2, BCL2A1, BDKRB1, BDKRB2, BDNF, BEST1, BET1, BEX1, BEX4, BHLHE40, BICC1, BIN1, BMERB1, BMP2, BMPER, BNC1, BNC2, BRF2, BRI3, BTG1, BTG3, BTN3A1, BTN3A3, C12orf75, C14orf39, C18orf54, C19orf81, C1R, C1S, C3, CAB39, CACNA1B, CACNA2D1, CACNB1, CALD1, CALHM5, CAMK2D, CAMK4, CAMKK1, CAPN2, CAPRIN2, CARD16, CARS1, CASD1, CASP1, CASP3, CASP4, CAV1, CAVIN1, CAVIN3, CCBE1, CCDC15, CCDC80, CCDC82, CCDC85B, CCDC88A, CCL2, CCL20, CCL7, CCL8, CCN1, CCN2, CCN3, CD109, CD274, CD40, CD82, CDC42EP3, CDCA7, CDCA7L, CDCP1, CDH13, CDH2, CDHR1, CDIP1, CDK17, CDKN1C, CDKN2A, CDKN2AIP, CEBPB, CEBPD, CELF2, CEMIP, CENPU, CEP170, CEP57, CERK, CERKL, CFAP58, CFAP68, CFAP69, CFAP97, CFL2, CH25H, CHN1, CHST2, CITED2, CKAP2L, CKAP4, CLDN1, CLDN11, CLEC2B, CLGN, CLIC2, CLIP3, CLIP4, CLMP, CMKLR2, CMPK2, CMTM3, CNIH3, CNN3, CNRIP1, CNST, CNTLN, CNTN3, COCH, COL10A1, COL12A1, COL13A1, COL14A1, COL16A1, COL1A1, COL1A2, COL25A1, COL27A1, COL3A1, COL4A1, COL4A4, COL5A1, COL6A1, COL6A2, COL7A1, COLEC12, COLGALT1, COPZ2, COTL1, COXFA4L3, CPED1, CPNE8, CPQ, CPVL, CRADD, CREB5, CRIM1, CRIP1, CRISPLD1, CRYBG3, CRYZ, CSF1, CSF2, CSF3, CSGALNACT2, CSNK1E, CSPG4, CSRNP3, CTHRC1, CTSA, CTSB, CTSC, CTSF, CTSK, CTSL, CTSO, CTSS, CXCL10, CXCL11, CXCL2, CXCL3, CXCL5, CXCL8, CYB5R2, CYB5R3, CYBRD1, CYP2U1, CYP4V2, DAB2, DBN1, DCBLD2, DCN, DCTD, DDIT3, DDIT4, DDO, DDR2, DDX3Y, DDX60, DDX60L, DEGS1, DENND5A, DEPDC7, DESI1, DHX58, DKK3, DLL3, DLX1, DNAAF9, DNAJB4, DNAJB9, DNER, DOCK10, DOCK4, DPF3, DPP4, DPYSL3, DRAM1, DSE, DSEL, DSG2, DSN1, DUS3L, DUSP1, DUSP10, DUSP14, DUSP5, DUSP6, DYNC1H1, DYNC2H1, DYRK3, DYRK4, DZIP1, DZIP1L, EBF1, EBF2, EBF3, ECD, ECM1, EFNA5, EFS, EGFR, EIF1AY, EIF2S2, ELK3, ELL2, ELOVL4, EMILIN1, EMILIN2, EMP1, EMP3, EN1, ENG, ENPP2, ENTREP3, EPAS1, EPB41, EPB41L3, EPDR1, EPG5, EPHA4, EPOR, EPSTI1, ERAP1, ERAP2, EREG, ERF, ERO1B, ESM1, ETS1, ETS2, ETV1, ETV5, EVA1A, EVA1B, EVC, EVC2, EVI2A, EVI2B, EXT1, EXT2, EXTL2, EYA4, F2R, F3, F8A3, FABP5, FADS1, FADS2, FAM114A1, FAM135A, FAM13A, FAM161A, FAM171A1, FAM180A, FAM20C, FAM216A, FAM229B, FAM89A, FAP, FAS, FAT1, FBLN1, FBLN2, FBLN5, FBN1, FBN2, FBXL7, FCMR, FCRLA, FGF14, FGF2, FGF5, FGFR1, FHL2, FHL3, FILIP1L, FJX1, FKBP11, FLI1, FLNC, FLRT2, FMN2, FMNL2, FN1, FNDC3B, FOSL1, FOXD1, FOXE1, FOXG1, FOXL2, FOXQ1, FRA10AC1, FRMD4A, FRMD6, FSCN1, FSD1L, FST, FSTL1, FTL, FUOM, FXYD5, FYN, FYRD1, FZD1, FZD8, GABRA2, GABRB3, GADD45A, GALNT13, GALNT14, GARS1, GAS1, GAS6, GATA5, GBP1, GBP2, GBP3, GBP5, GDNF, GEM, GFI1B, GJA1, GJA3, GJC1, GK, GLI2, GLI3, GLIPR1, GLIS3, GLRB, GLS, GLT8D2, GNAI1, GNB4, GNE, GNG11, GNG12, GNG2, GNG4, GNPDA1, GNPDA2, GOLGA8A, GPCPD1, GPNMB, GPR156, GPR161, GPR176, GPX1, GPX7, GPX8, GRAMD1B, GRB10, GREM1, GREM2, GRID1, GRIK1, GRK5, GSDMD, GSDME, GSPT2, GSTO1, GSTP1, GSTT2, GUCY1A2, GUCY1B1, GULP1, GXYLT2, GYPC, HABP4, HAND2, HAS2, HBEGF, HDAC9, HDX, HECW2, HEG1, HELZ2, HERC5, HERPUD1, HEY1, HLA-A, HLA-B, HLA-DPA1, HLX, HMGA1, HMGA2, HMGCS1, HMSD, HOOK3, HOXA11, HOXA9, HOXB13, HOXB2, HOXB3, HOXB4, HOXC10, HOXC8, HOXD8, HOXD9, HPCAL1, HRH1, HSD11B1, HSD17B12, HSPA12A, HSPA13, HSPA5, HSPA6, HTR7, HTRA1, HTRA2, HYCC1, ICAM1, IFFO1, IFI16, IFI27L2, IFI44, IFI44L, IFI6, IFIH1, IFIT1, IFIT2, IFIT3, IFIT5, IFNGR1, IFNGR2, IGF2BP1, IGF2BP2, IGF2BP3, IGF2R, IGFBP3, IGFBP6, IKBIP, IL13RA2, IL15, IL15RA, IL18R1, IL1A, IL1B, IL1R1, IL24, IL32, IL33, IL33R, IL6, IL6ST, IL7R, INA, INHBA, INPP1, IQCJ-SCHIP1, IRAK2, IRAK3, IRF1, IRF2, IRF7, IRX3, ISL1, ISM1, ITGA1, ITGA2, ITGA4, ITGA5, ITGB8, ITGBL1, ITM2C, ITPKA, ITPRIP, ITPRIPL2, JAM2, JAM3, JMJD1C, JUN, KATNAL1, KCNIP3, KCNMA1, KCNQ5, KCTD12, KCTD4, KDM5D, KDSR, KHDRBS3, KIAA0408, KIAA1549L, KIAA1614, KIRREL1, KLF13, KLF2, KLF6, KLHL21, KLHL7, KPLCE, KREMEN1, KRT34, KRTAP1-5, KTN1, KYNU, L1CAM, LAMA1, LAMA2, LAMA4, LAMB1, LAMC1, LAMC3, LARP6, LAYN, LDHB, LEF1, LGALS1, LGALS3BP, LHFPL2, LHFPL6, LHX9, LIF, LIMA1, LIMCH1, LIMS1, LIMS3, LIPA, LIX1L, LMAN1, LMO4, LOX, LOXL2, LOXL3, LPAR1, LPAR3, LPIN1, LPIN2, LPXN, LRCH2, LRP1, LRRC2, LRRC34, LRRC42, LRRC49, LRRC8C, LRRK2, LRRN4CL, LTBP1, LTBP2, LUM, LY6K, LY96, MAFG, MAML2, MAP1A, MAP1B, MAP1LC3A, MAP3K20, MAP3K5, MAP3K7CL, MAP4K4, MAP7D1, MAP9, MAPK11, MAPK12, MAPK8IP2, MARCHF3, MARCKS, MARS1, MCMBP, MCOLN3, MCTP1, MDFIC, MDGA1, MEDAG, MEF2D, MEGF10, MELTF, MFSD2A, MGLL, MGST3, MICU3, MID1, MID1IP1, MIMS2, MKX, MME, MMP1, MMP12, MMP14, MMP16, MMP2, MMP3, MORN4, MOXD1, MPP1, MRAS, MRC2, MRNIP, MRPL39, MSANTD3, MSANTD3-TMEFF1, MSC, MSMO1, MSN, MSRB3, MSX1, MT1E, MT2A, MTAP, MTCL1, MX2, MXRA7, MXRA8, MYC, MYDGF, MYH15, MYL9, MYLK, MYO1B, MYO1E, MYO5A, NAB1, NABP1, NAMPT, NANOS1, NAV1, NAV2, NAV3, NCAM1, NCOA7, NCR3LG1, NCSTN, NDST1, NDST3, NECTIN3, NEFH, NEFL, NEFM, NEGR1, NEK1, NETO1, NEXN, NFASC, NFATC1, NFATC4, NFIA, NFIX, NFKBIZ, NIBAN1, NID1, NID2, NKX3-1, NLGN1, NLGN4Y, NLRC5, NNMT, NOC3L, NOVA1, NPR3, NPTX2, NR2F1, NR3C1, NR3C2, NRG1, NRG2, NRIP3, NRP1, NRP2, NSMCE3, NT5C3B, NT5E, NTM, NTN4, NTNG1, NUDT11, OAF, OAS1, OAS2, OAS3, OAT, ODF2L, OGFRL1, OLFML2B, OLFML3, OPTN, OSBPL1A, OSBPL3, OSBPL6, OSMR, OXCT1, P2RX7, P2RY1, P3H2, P4HA2, PAG1, PAK1, PALM2AKAP2, PAM, PAMR1, PANK2, PANX1, PAPPA, PAQR3, PAQR5, PARP12, PARP14, PARP9, PARVB, PAX8, PCDH18, PCOLCE, PCSK1, PDCD11, PDCD5, PDE4B, PDE4D, PDE7B, PDGFC, PDGFRA, PDGFRB, PDLIM4, PDP1, PDP2, PDPN, PEA15, PEG10, PELI2, PEX5, PEX6, PFDN2, PGAP4, PGBD1, PHACTR1, PHAF1, PHC2, PHF19, PHF20, PHF21B, PHGDH, PHLDA1, PHLDB2, PI4K2A, PID1, PIK3C3, PKD2, PLA2G4A, PLAAT4, PLAG1, PLAGL1, PLAU, PLAUR, PLCE1, PLCL2, PLD4, PLEKHG4, PLEKHO1, PLEKHO2, PLIN2, PLK3, PLPP3, PLPP7, PLS3, PLSCR4, PLTP, PM20D2, PMAIP1, PMP22, PNLIPRP3, PNPLA3, POFUT1, POGLUT3, POLR3G, PON2, POPDC1, POPDC3, POSTN, POU2F2, PPFIA2, PPP1R15A, PPP1R18, PPP1R9A, PPP4R4, PPRC1, PRDM1, PRDM8, PRKAA2, PRKD1, PRKD3, PRNP, PROCR, PRR16, PRR18, PRR5L, PRRX1, PRSS12, PRXL2C, PSAT1, PSG1, PSG2, PSG4, PSG5, PSMB8, PSMB9, PTGES, PTGFR, PTGS2, PTN, PTPN14, PTPRM, PTPRN, PTPRR, PTX3, PXDC1, PXK, PYGL, PYGO1, QDPR, QRFPR, QSOX1, RAB11FIP2, RAB11FIP5, RAB23, RAB32, RAB34, RAB3B, RAB3IL1, RAB6B, RAB8B, RABGGTB, RAC2, RADX, RAI14, RALA, RASGRF2, RASSF4, RASSF8, RBM11, RBMS1, RBMS3, RBPJ, RCAN1, RCN1, RCN3, RECK, RECQL, REXO2, RFLNB, RGL1, RGMB, RGS2, RGS20, RGS3, RGS7, RHOG, RHOQ, RIGI, RIN1, RIN2, RIOX2, RIPK2, RLIG1, RMC1, RND3, RNF144A, RNF145, RNF182, RNF212, RNF217, RNF24, ROBO3, ROBO4, RORA, RORB, RPL22L1, RPS4Y1, RPS6KC1, RRAGC, RRAGD, RRAS2, RSAD2, RSPO3, RTP4, RUNX1T1, RUNX3, RWDD4, S100A2, S100A6, SACS, SAMD4A, SAMD8, SAMD9L, SAMHD1, SATB1, SATB2, SCG2, SCG5, SCN8A, SDHAF3, SECTM1, SELENOM, SEMA3A, SEMA6D, SEMA7A, SEPTIN10, SEPTIN11, SEPTIN6, SERINC2, SERPINB2, SERPINB4, SERPINB7, SERPINB8, SERPINE1, SERPINE2, SERTAD2, SESN2, SFR1, SFRP1, SFXN3, SGCB, SGCE, SGIP1, SGK1, SH2B3, SH2D4A, SH2D5, SH3BGRL3, SH3BP4, SH3GLB1, SH3KBP1, SH3PXD2A, SH3PXD2B, SH3RF3, SHANK3, SHC3, SHFL, SHISA3, SHOX2, SIK2, SIK3, SIM1, SIRPA, SLC10A4, SLC12A4, SLC16A1, SLC16A3, SLC17A5, SLC17A9, SLC18B1, SLC1A3, SLC20A1, SLC22A3, SLC22A4, SLC25A27, SLC25A37, SLC2A3, SLC2A6, SLC35E4, SLC35G2, SLC36A4, SLC37A2, SLC39A14, SLC39A8, SLC3A2, SLC43A3, SLC4A4, SLC6A15, SLC6A8, SLC71A1, SLC7A11, SLC8A1, SLC9A9, SLC9B2, SLFN11, SLFN12, SLIT2, SLITRK4, SMARCA1, SMC1B, SMIM10, SMIM3, SMOX, SNAP25, SNCA, SNTA1, SNTB1, SNTG1, SNX9, SOCS3, SOD2, SORBS3, SOX17, SP100, SP110, SPAG16, SPARC, SPMIP4, SPOCD1, SPRED1, SPRR2D, SPRY2, SPRY4, SPSB1, SQOR, SRGN, SRPX, ST3GAL6, ST6GALNAC3, ST8SIA4, STAMBPL1, STARD4, STC1, STEAP1, STEAP1B, STEAP2, STEAP3, STING1, STK17B, STRADB, STRIP2, STX2, STXBP1, STXBP6, SULT4A1, SUN2, SUPV3L1, SV2A, SVEP1, SWAP70, SYDE1, SYNE1, SYNE3, SYT11, SYT14, TACR2, TAF1A, TAF1D, TAP2, TBX15, TBX18, TBX3, TBXA2R, TCEAL7, TCEAL8, TCEAL9, TCF4, TCF7, TDO2, TDRP, TENM3, TFCP2, TFEC, TFPI, TFPI2, TGFB1I1, TGFB2, TGFBI, TGFBR2, TGFBR3, THBD, THBS2, THEMIS2, THY1, TIMM44, TIMP1, TIMP2, TLN1, TM4SF1, TM4SF19, TMEFF2, TMEM108, TMEM158, TMEM171, TMEM196, TMEM200A, TMEM204, TMEM237, TMEM47, TMEM98, TMTC1, TMX3, TNC, TNFAIP2, TNFAIP3, TNFAIP6, TNFRSF10A, TNFRSF10D, TNFRSF12A, TNFRSF1B, TNFSF15, TNFSF9, TNS1, TNS3, TOX2, TP53INP2, TPCN1, TPM2, TPP1, TRABD2A, TRAF1, TRAK2, TRAM2, TRAPPC11, TRHDE, TRIM2, TRIP10, TRMT6, TRNP1, TRPA1, TRPC1, TRPV2, TSHZ2, TSHZ3, TSPAN3, TSPAN4, TSPAN5, TSPO, TTC28, TTLL4, TUBA4A, TUBB6, TUT4, TWIST1, TWIST2, TYMP, TYMS, UBALD2, UBE2L6, UCHL1, UGGT1, UGT8, UPP1, USP18, USP53, USP9Y, UTP25, UTP6, UTY, VASN, VAT1, VCAN, VCL, VEGFA, VEGFB, VEGFC, VGLL3, VIM, VNN1, VSIG10L2, VSTM4, VWA5A, VWDE, WARS1, WASHC2A, WASHC2C, WDFY1, WDR19, WDR35, WIPF1, WLS, WNK3, WNT5A, WNT5B, WTAP, WWC2, XAF1, XDH, XYLT1, YAP1, YOD1, ZBTB38, ZC3H12C, ZCCHC24, ZCCHC4, ZDBF2, ZDHHC14, ZDHHC8, ZEB1, ZEB2, ZFHX4, ZFP28, ZFP37, ZFP82, ZFR2, ZFY, ZNF175, ZNF214, ZNF280B, ZNF426, ZNF462, ZNF502, ZNF503, ZNF513, ZNF518B, ZNF521, ZNF583, ZNF608, ZNF655, ZNF697, ZNF71, ZNF717, ZNF804A, ZNF827, ZNFX1

Column: jci-134-170953-s118.xlsx-482_CC-induced_genes-Figure_1C_Genes_in_the_venn_diagram
Genes (449): ABCA1, ABCA6, ABCC4, ABI3BP, ACSL4, ACTN2, ADAM23, ADAMTS1, ADAMTS5, ADAMTS6, ADCY5, ADM, AFF3, AGPS, AHNAK2, AKAP12, AKR1B1, AKT3, ALDH1L2, ANGPTL2, ANK2, ANKRD29, ANKRD30B, ANTXR2, ANXA1, APCDD1L, APOBEC3C, APOL6, AQP3, ARAP3, ARSJ, ASS1, BCL2A1, BDKRB2, BDNF, BEX1, BHLHE40, BHLHE41, BICC1, BMP2, BNC1, BNC2, BST2, C1R, C2CD4A, CACNA2D1, CALD1, CALHM5, CAMK4, CARD16, CASP1, CAVIN3, CCBE1, CCDC80, CCDC88A, CCL2, CCL20, CCL7, CCN3, CD109, CDC42EP3, CDCP1, CDH2, CDKN2A, CEBPB, CELF2, CEMIP, CEP170, CERKL, CH25H, CHST2, CIDEB, CLDN1, CLDN11, CLEC2B, CLGN, CLIP4, CLMP, CMPK2, CMTM3, CNN3, COL12A1, COL13A1, COL1A1, COL1A2, COL3A1, COL6A1, COL6A2, COXFA4L3, CPED1, CPNE8, CPVL, CREB5, CSF3, CSPG4, CTHRC1, CTSC, CXCL10, CXCL2, CXCL3, CXCL5, CXCL8, CYP26A1, DAB2, DCN, DDIT3, DDIT4, DDX3Y, DDX60, DDX60L, DNAJB9, DNER, DPP4, DPYSL3, DRAM1, DSEL, DTX3L, DUSP6, DZIP1, EBF1, ECM1, EGFR, EIF1AY, EIF2AK2, EMP1, EMP3, ENPP2, EPAS1, EPB41L3, EPSTI1, ERRFI1, ETS1, ETV1, ETV5, EVC, EVC2, EVI2A, EVI2B, EYA4, F2R, F3, FAP, FAT1, FBLN1, FBLN5, FBN1, FBN2, FGD6, FGF2, FGF5, FGFR1, FJX1, FLI1, FLNC, FLRT2, FMNL2, FN1, FOSL1, FOXG1, FOXQ1, FSD1L, FST, FSTL1, FYN, GADD45A, GALNT13, GARS1, GAS1, GBP1, GBP2, GBP5, GDF15, GEM, GJA1, GK, GLI2, GLT8D2, GNAI1, GNB4, GNG11, GOLGA8A, GPNMB, GPR176, GPX1, GREM1, GSDMD, GSDME, GUCY1A2, GUCY1B1, GYPC, HAS2, HBEGF, HDAC9, HEG1, HELZ2, HERC5, HLA-B, HMGA2, HOXA9, HOXB3, HOXB4, HRH1, HSD11B1, HSPA6, HTR7, HYCC1, ICAM1, IFI16, IFI27, IFI44, IFI44L, IFI6, IFIH1, IFIT1, IFIT2, IFIT3, IFIT5, IGF2BP1, IGF2BP2, IGF2BP3, IL15, IL18R1, IL1A, IL1B, IL24, IL6, IL7R, INA, INHBA, INHBE, IRAK2, IRAK3, ISG15, ITGA1, ITGA4, ITGBL1, ITPRIP, JAM2, KCNMA1, KDM5D, KIRREL1, KLHDC7B, KYNU, LAMA1, LAMA4, LAMB1, LAYN, LCN2, LDHB, LGALS3BP, LHFPL2, LIF, LIPA, LMO4, LOX, LOXL2, LPAR1, LPAR3, LRCH2, LRRC8C, LUM, MAP1B, MAP3K5, MARS1, MDFIC, MEDAG, MICU3, MME, MMP1, MMP2, MMP3, MOXD1, MRAS, MSN, MSRB3, MYL9, NAMPT, NAV1, NAV2, NEFH, NEFL, NFIX, NFKBIZ, NIBAN1, NID1, NKX3-1, NLGN4Y, NNMT, NR2F1, NRG1, NRIP3, NRP1, NRP2, NT5E, NTM, NTN4, NTNG1, OAF, OAS1, OAS2, OAS3, OASL, OSBPL3, OSBPL6, PALM2AKAP2, PAPPA, PARP12, PARP14, PARP9, PCDH18, PDE4D, PDGFC, PDLIM4, PDPN, PELI2, PGAP4, PHGDH, PHLDA1, PID1, PLAG1, PLD4, PLS3, PLSCR1, PNPLA3, POPDC3, POU2F2, PRKAA2, PRNP, PROCR, PRRX1, PRSS12, PSAT1, PSG1, PSMB8, PSMB9, PTGFR, PTGS2, PTPRM, PTX3, PXDC1, PYGO1, RAC2, RAI14, RCAN1, RCN1, RIGI, RND3, RNF144A, RNF183, RPS4Y1, RSAD2, RUNX1T1, RUNX2, S100A7, S100A8, S100A9, SAMD9, SAMD9L, SATB1, SECTM1, SEPTIN6, SERPINB2, SERPINB7, SERPINE1, SERPINE2, SESN2, SFRP1, SGCE, SHC4, SHFL, SHOX2, SLC17A9, SLC1A1, SLC2A3, SLC39A14, SLC3A2, SLC43A3, SLC6A15, SLC7A11, SLC7A5, SLFN11, SLIT2, SMIM10, SNCA, SNTB1, SNTG1, SOD2, SOX17, SP100, SP110, SPAG16, SPARC, SPOCK1, SRGN, SRPX, STAT1, STEAP1, STEAP1B, STUM, SYT14, TAP2, TBX18, TBX3, TCEAL9, TFCP2, TFPI2, TGFBI, TGFBR3, THBD, THY1, TIMP3, TM4SF1, TMEM158, TMEM171, TMEM200A, TMEM47, TMEM98, TNC, TNFAIP3, TNFAIP6, TNIK, TNS3, TRIM14, TSHZ2, TSHZ3, TSPAN5, TUT4, TWIST1, TWIST2, UBE2L6, UCHL1, ULBP2, USP18, USP9Y, VCAN, VEGFA, VEGFC, VIM, WARS1, WNT5A, WNT5B, XAF1, XPOT, ZFY, ZNF175, ZNF518B, ZNF521, ZNF655, ZNF804A

Column: jci-134-170953-s118.xlsx-295_CC-induced_proteins-Figure_1C_Genes_in_the_venn_diagram; jci-134-170953-s123.xlsx-STRING_mapping_up_coculture-preferredName
Genes (294): ABCD2, ABCE1, ABI3BP, ACAT1, ACOT9, ACSL3, ACSL4, ACTN1, AGPS, AHCY, AKAP8, ANXA1, ANXA2, ANXA5, ANXA6, APCS, APOL2, ARL2, ASCC3, ASPH, ATXN2, BAX, BAZ1B, BCAT1, BCCIP, BIN1, BMS1, BZW1, C6orf58, CALD1, CALM2, CARM1, CASP4, CAV1, CAVIN1, CCN1, CD44, CD55, CD59, CDK17, CEBPZ, CKAP4, CKAP5, CLIP2, CMC1, CMPK2, CMTR1, CNN2, CNN3, COPB1, COTL1, CPT1C, CSE1L, CSN2, CSPG4, CSTF3, CTSA, CUL1, CYCS, DAB2, DDOST, DDX21, DDX28, DHRS2, DHRS7, DHX29, DHX9, DIS3, DNMT1, DOCK7, DPP4, DPP9, EBNA1BP2, ECI2, EEA1, EEF1B2, EEF1G, EEF2, EFHD2, EGFR, EGLN1, EHD1, EHD2, EIF3D, EIF3E, EIF3M, ELMO2, EMG1, EPDR1, ERAP1, ERO1A, FABP5, FBN1, FGF2, FHL2, FLNC, FOSL1, FSCN1, FST, FSTL1, FTO, GAR1, GBE1, GBF1, GFPT1, GHITM, GNE, GNL3, GSTO1, GSTP1, H4C6, HABP4, HAT1, HDAC5, HK1, HK2, HM13, HMGA1, HMGA2, HNRNPD, HORMAD2, HPGDS, HSPA5, ICAM1, IGF2R, IKBIP, IL1B, ILK, INTS3, IPO5, IPO7, IPO9, ITPR3, KHSRP, KPNB1, KRI1, KRT1, KYNU, LDHA, LDHB, LDLR, LETM1, LIMA1, LIMS1, LIMS3, LMAN1, LOC102724159, LYAR, MAP1B, MAP1S, MAP3K20, MATR3, MCFD2, MGLL, MME, MMP1, MMP14, MMP3, MT-CO2, MYDGF, MYH9, MYL6, MYL9, MYO1B, MYO1E, MYOF, NAA15, NAMPT, NASP, NCEH1, NDRG3, NEFL, NEFM, NIBAN1, NOC3L, NOL6, NOL8, NOL9, NOP14, NPC1, NPC2, NRDC, NSRP1, NUP85, NUP93, P3H1, PABPC4, PALM2AKAP2, PARP1, PDCD11, PDCD5, PDIA3, PDS5A, PGM3, PHF1, PHF6, PHGDH, PIGT, PIMREG, PLCG1, PLIN3, PLOD1, PLOD2, PPM1F, PRKDC, PSAT1, PSMD1, PSMD2, PSMD5, PWP2, QSOX2, RAB7A, RAC1, RAC2, RALA, RAP1B, RBP2, RCN1, RCN3, RDH11, RECQL, REXO4, RHEB, RIN1, RND3, ROCK1, RPA1, RPL17-C18orf32, RPN1, RPN2, RRBP1, RTN4, RWDD4, SACM1L, SEC62, SERPINB2, SERPINE1, SERPINE2, SF3B1, SFXN3, SGTA, SMC2, SMC4, SNX21, SNX9, SPCS2, SRP72, SRPRB, STAG2, STK33, SUGP2, SUMO1, SUN2, SYMPK, SYNC, TECR, TFAM, TFPI2, THOP1, TIMM44, TLN1, TMA16, TMX1, TMX3, TOMM34, TPR, TPX2, TRIP10, TRIP12, TRIP13, TSN, TXNRD1, TYRP1, UBA6, UBQLN2, UCHL1, UPP1, USO1, USP9X, VAC14, VAT1, VPS35, WDFY1, WDR3, WDR36, WDR43, XAB2, XRCC5, YAP1, ZDHHC6, ZFP91, ZFR, ZMIZ1, ZYX

Column: jci-134-170953-s118.xlsx-487_acquired_by_CC-Figure_1C_Genes_in_the_venn_diagram
Genes (461): ABCA1, ABCA6, ABI3BP, ACAT1, ACSL4, ACTN2, ADAM23, ADAMTS1, ADAMTS5, ADAMTS6, ADM, AFF3, AGPS, AHNAK2, AKAP12, AKR1B1, AKT3, ALDH1L2, ANGPTL2, ANK2, ANKRD29, ANKRD30B, ANTXR2, ANXA1, ANXA5, ANXA6, APCDD1L, APOBEC3C, APOL2, APOL6, ARAP3, ARSJ, BCAT1, BCL2A1, BDKRB2, BDNF, BEX1, BICC1, BIN1, BMP2, BNC1, BNC2, C1R, CACNA2D1, CALD1, CALHM5, CAMK4, CARD16, CASP1, CASP4, CAV1, CAVIN3, CCBE1, CCDC80, CCDC88A, CCL2, CCL20, CCL7, CCN3, CD109, CDC42EP3, CDCP1, CDH2, CDK17, CDKN2A, CEBPB, CELF2, CEMIP, CEP170, CERKL, CH25H, CHST2, CKAP4, CLDN1, CLDN11, CLEC2B, CLGN, CLIP4, CLMP, CMPK2, CMTM3, CNN3, COL12A1, COL13A1, COL1A1, COL1A2, COL3A1, COL6A1, COL6A2, COTL1, CPED1, CPNE8, CPVL, CREB5, CSF3, CSPG4, CTHRC1, CTSA, CTSC, CXCL10, CXCL2, CXCL3, CXCL5, CXCL8, DAB2, DCN, DDIT3, DDIT4, DDX3Y, DDX60, DDX60L, DNAJB9, DNER, DPP4, DPYSL3, DRAM1, DSEL, DUSP6, DZIP1, EBF1, ECM1, EGFR, EIF1AY, EMP1, EMP3, ENPP2, EPAS1, EPB41L3, EPDR1, EPSTI1, ERAP1, ETS1, ETV1, ETV5, EVC, EVC2, EVI2A, EVI2B, EYA4, F2R, F3, FABP5, FAP, FAT1, FBLN1, FBLN5, FBN1, FBN2, FGF2, FGF5, FGFR1, FHL2, FJX1, FLI1, FLNC, FLRT2, FMNL2, FN1, FOSL1, FOXG1, FOXQ1, FSCN1, FSD1L, FST, FSTL1, FYN, GADD45A, GALNT13, GARS1, GAS1, GBP1, GBP2, GBP5, GEM, GJA1, GK, GLI2, GLT8D2, GNAI1, GNB4, GNE, GNG11, GOLGA8A, GPNMB, GPR176, GPX1, GREM1, GSDMD, GSDME, GSTO1, GSTP1, GUCY1A2, GUCY1B1, GYPC, HABP4, HAS2, HBEGF, HDAC9, HEG1, HELZ2, HERC5, HLA-B, HMGA1, HMGA2, HOXA9, HOXB3, HOXB4, HRH1, HSD11B1, HSPA5, HSPA6, HTR7, HYCC1, ICAM1, IFI16, IFI44, IFI44L, IFI6, IFIH1, IFIT1, IFIT2, IFIT3, IFIT5, IGF2BP1, IGF2BP2, IGF2BP3, IGF2R, IKBIP, IL15, IL18R1, IL1A, IL1B, IL24, IL6, IL7R, INA, INHBA, IRAK2, IRAK3, ITGA1, ITGA4, ITGBL1, ITPRIP, JAM2, KCNMA1, KDM5D, KIRREL1, LAMA1, LAMA4, LAMB1, LAYN, LDHB, LGALS3BP, LHFPL2, LIF, LIMA1, LIMS1, LIMS3, LIPA, LMAN1, LMO4, LOX, LOXL2, LPAR1, LPAR3, LRCH2, LRRC8C, LUM, MAP1B, MAP3K5, MARS1, MDFIC, MEDAG, MGLL, MICU3, MME, MMP1, MMP14, MMP2, MMP3, MOXD1, MRAS, MSN, MSRB3, MYL9, MYO1B, MYO1E, NAMPT, NAV1, NAV2, NEFH, NEFL, NEFM, NFIX, NFKBIZ, NIBAN1, NID1, NKX3-1, NLGN4Y, NNMT, NOC3L, NR2F1, NRG1, NRIP3, NRP1, NRP2, NT5E, NTM, NTN4, NTNG1, OAF, OAS1, OAS2, OAS3, OSBPL3, OSBPL6, PALM2AKAP2, PAPPA, PARP12, PARP14, PARP9, PCDH18, PDCD11, PDCD5, PDE4D, PDGFC, PDLIM4, PDPN, PELI2, PGAP4, PHGDH, PHLDA1, PID1, PLAG1, PLD4, PLS3, PNPLA3, POPDC3, POU2F2, PRKAA2, PRNP, PROCR, PRRX1, PRSS12, PSAT1, PSG1, PSMB8, PSMB9, PTGFR, PTGS2, PTPRM, PTX3, PXDC1, PYGO1, RAC2, RAI14, RALA, RCAN1, RCN1, RCN3, RECQL, RIGI, RIN1, RND3, RNF144A, RPS4Y1, RSAD2, RUNX1T1, RWDD4, SAMD9L, SATB1, SECTM1, SEPTIN6, SERPINB2, SERPINB7, SERPINE1, SERPINE2, SESN2, SFRP1, SFXN3, SGCE, SHFL, SHOX2, SLC17A9, SLC2A3, SLC39A14, SLC3A2, SLC43A3, SLC6A15, SLC7A11, SLFN11, SLIT2, SMIM10, SNCA, SNTB1, SNTG1, SNX9, SOD2, SOX17, SP100, SP110, SPAG16, SPARC, SRGN, SRPX, STEAP1, STEAP1B, SUN2, SYT14, TAP2, TBX18, TBX3, TCEAL9, TFCP2, TFPI2, TGFBI, TGFBR3, THBD, THY1, TIMM44, TLN1, TM4SF1, TMEM158, TMEM171, TMEM200A, TMEM47, TMEM98, TMX3, TNC, TNFAIP3, TNFAIP6, TNS3, TRIP10, TSHZ2, TSHZ3, TSPAN5, TUT4, TWIST1, TWIST2, UBE2L6, UCHL1, UPP1, USP18, USP9Y, VAT1, VCAN, VEGFA, VEGFC, VIM, WARS1, WDFY1, WNT5A, WNT5B, XAF1, YAP1, ZFY, ZNF175, ZNF518B, ZNF521, ZNF655, ZNF804A

Column: jci-134-170953-s118.xlsx-242_up_in_CC_not_in_MSCs-Figure_1C_Genes_in_the_venn_diagram
Genes (234): ABCC4, ABCD2, ABCE1, ACOT9, ACSL3, ACTN1, AHCY, AKAP8, ANXA2, APCS, AQP3, ARL2, ASCC3, ASPH, ATXN2, BAX, BAZ1B, BCCIP, BHLHE41, BMS1, BST2, BZW1, C2CD4A, C6orf58, CALM2, CARM1, CAVIN1, CCN1, CD44, CD55, CD59, CEBPZ, CIDEB, CKAP5, CLIP2, CMC1, CMTR1, CNN2, COPB1, CPT1C, CSE1L, CSN2, CSTF3, CUL1, CYCS, CYP26A1, DDOST, DDX21, DDX28, DHRS2, DHRS7, DHX29, DHX9, DIS3, DNMT1, DOCK7, DPP9, DTX3L, EBNA1BP2, ECI2, EEA1, EEF1B2, EEF1G, EEF2, EFHD2, EGLN1, EHD1, EHD2, EIF2AK2, EIF3D, EIF3E, EIF3M, ELMO2, EMG1, ERO1A, ERRFI1, FGD6, FTO, GAR1, GBE1, GBF1, GDF15, GFPT1, GHITM, GNL3, H4C6, HAT1, HDAC5, HK1, HK2, HM13, HNRNPD, HORMAD2, HPGDS, IFI27, ILK, INHBE, INTS3, IPO5, IPO7, IPO9, ISG15, ITPR3, KHSRP, KLHDC7B, KPNB1, KRI1, KRT1, LCN2, LDHA, LDLR, LETM1, LOC102724159, LYAR, MAP1S, MAP3K20, MATR3, MCFD2, MT-CO2, MYDGF, MYH9, MYL6, MYOF, NAA15, NASP, NCEH1, NDRG3, NIBAN1, NOL6, NOL8, NOL9, NOP14, NPC1, NPC2, NRDC, NSRP1, NUP85, NUP93, OASL, P3H1, PABPC4, PALM2AKAP2, PARP1, PDIA3, PDS5A, PGM3, PHF1, PHF6, PIGT, PIMREG, PLCG1, PLIN3, PLOD1, PLOD2, PLSCR1, PPM1F, PRKDC, PSMD1, PSMD2, PSMD5, PWP2, QSOX2, RAB7A, RAC1, RAP1B, RBP2, RDH11, REXO4, RHEB, RNF183, ROCK1, RPA1, RPL17-C18orf32, RPN1, RPN2, RRBP1, RTN4, RUNX2, SACM1L, SAMD9, SEC62, SF3B1, SGTA, SHC4, SLC1A1, SLC7A5, SMC2, SMC4, SNX21, SPCS2, SPOCK1, SRP72, SRPRB, STAG2, STAT1, STK33, STUM, SUGP2, SUMO1, SYMPK, SYNC, TECR, TFAM, THOP1, TMA16, TMX1, TNIK, TOMM34, TPR, TPX2, TRIM14, TRIP12, TRIP13, TSN, TXNRD1, TYRP1, UBA6, UBQLN2, ULBP2, USO1, USP9X, VAC14, VPS35, WDR3, WDR36, WDR43, XAB2, XPOT, XRCC5, ZDHHC6, ZFP91, ZFR, ZMIZ1, ZYX

Column: jci-134-170953-s118.xlsx-39_transcript-protein_overlap-Figure_1C_Genes_in_the_venn_diagram
Genes (39): ABI3BP, ACSL4, AGPS, ANXA1, CALD1, CMPK2, CNN3, CSPG4, DAB2, DPP4, EGFR, FBN1, FGF2, FLNC, FOSL1, FST, FSTL1, HMGA2, ICAM1, IL1B, KYNU, LDHB, MAP1B, MME, MMP1, MMP3, MYL9, NAMPT, NEFL, PHGDH, PSAT1, RAC2, RCN1, RND3, SERPINB2, SERPINE1, SERPINE2, TFPI2, UCHL1

Column: jci-134-170953-s119.xlsx-CMed-suppressed_genes-Figure_S1_Genes_in_venn_diagram
Genes (17): ATP8B1, BCAS1, CAMK2N1, CXCL12, GALNT5, ID2, ID4, KLK11, NECAB1, NR4A3, NUDT3, POU2F2, SLC22A15, SRPX2, TXNIP, UBE2E2, UGT2B15
